Paper: PMC11852075
Gene lists read by software from the paper's tables and supplementary files (Rummagene). Names were converted to human gene symbols, whatever the organism studied; row order is not kept.

Column: antioxidants-14-00241.nxml-Table_2-KEGG_Description
Genes (21): MCM4, PTTG1, WEE1, NOTCH2, DDB2, CCNB1, STAT3, ORC6, CCNB2, FOS, ZNF385A, CDC20, LAMB3, AURKB, ESCO2, LAMA5, CCND3, CDK4, GNA12, CCNA2, GSTM4
